Paper: PMC2873779
Gene lists read by software from the paper's tables and supplementary files (Rummagene). Names were converted to human gene symbols, whatever the organism studied; row order is not kept.

Column: v1.xml-Table_3-Cytokine
Genes (6): BDNF, CCL5, IL17A, IL18, IL6, OPN1LW
